Paper: PMC10042855
Source: Rummagene, which extracts columns of genes from supplementary tables. Genes are given as human symbols even where the study used another organism, and not in the table's order.

Column: 41598_2023_31495_MOESM1_ESM.xlsx-Table_S1_Low_TLR_SNP-GENE_1
Caption: = 9.50E−06, BOLT-LMM. For additional details see Supplementary Information (Sect. 3.1), and Supplementary Tables **S1**  Supplementary Information 1
Genes (17): NPBWR1, RB1CC1, ATP5F1C, CD38, NRBP2, BMAL1, GSDMD, RCN1, ATP6V1C2, ALK, ADAM9, IL22RA1, TAF3, FAM47E, AHI1, ROBO1, TCF4

Column: 41598_2023_31495_MOESM1_ESM.xlsx-Table_S2_High_TLR_SNP-GENE_1
Caption: = 9.50E−06, BOLT-LMM. For additional details see Supplementary Information (Sect. 3.1), and Supplementary Tables **S1**  Supplementary Information 1
Genes (13): PDE6A, RARB, LIN9, ASH1L, KCNK18, CMIP, TNS3, L3MBTL4, TRPM4, LHX6, LRFN5, NREP, HSD17B4

Column: 41598_2023_31495_MOESM1_ESM.xlsx-Table_S3_Total_SNP-GENE_1
Caption: = 9.50E−06, BOLT-LMM. For additional details see Supplementary Information (Sect. 3.1), and Supplementary Tables **S1**  Supplementary Information 1
Genes (19): ULK4, CIMIP5, TBC1D16, UBOX5, KIRREL3, CNEP1R1, GYPC, BMAL1, TCF4, EIF4G3, ONECUT1, DMRT1, FASTKD5, MAN2A1, KMT2D, DDN, DNAL4, DIAPH3, CIMIP6

Column: 41598_2023_31495_MOESM1_ESM.xlsx-Table_S3_Total_SNP-GENE_2
Caption: = 9.50E−06, BOLT-LMM. For additional details see Supplementary Information (Sect. 3.1), and Supplementary Tables **S1**  Supplementary Information 1
Genes (7): RHEBL1, THAP2, PRKAG1, SUN2, UBOX5, FAABTP, SLC66A3

Column: 41598_2023_31495_MOESM1_ESM.xlsx-Table_S4_Genes_Serotonin-NAME
Caption: = 9.50E−06, BOLT-LMM. For additional details see Supplementary Information (Sect. 3.1), and Supplementary Tables **S1**  Supplementary Information 1
Genes (391): GPR39, LILRB1, CCR1, KRAS, GPR17, PPFIA1, GAL, P2RX1, TAC1, LPAR4, GNAI1, CXCR5, CHRM1, CCL19, NRAS, CCR10, ADORA1, ARRB2, AGTR1, NTSR2, CXCR3, FFAR2, MTNR1A, HTR6, RAB3A, GPR68, RLN3, SLC6A4, NLGN1, CCL13, CREB1, BTBD9, HTR3B, SYN3, PRKCB, GALR1, SYK, CXCL13, TBXA2R, CRHR1, FFAR3, CCR4, MC1R, SYT1, ATP2B2, HCRT, OPRD1, NTSR1, PSAP, MC3R, ADRA1B, NPY4R, GRM1, SSTR1, ATP7A, GNAZ, MAP2K2, QRFP, NMS, KNG1, RHO, GPBAR1, ADRA2A, NPFFR2, C5AR1, MAP2K6, PTGER1, GNAI3, GABRA1, RHOA, GNRH1, PLEK, SNAP25, OPN4, APLN, PTAFR, MAP3K1, NPY1R, TRH, CX3CL1, FFAR4, GNAQ, HCRTR2, PDE1B, P2RY12, DRD3, FMR1, ADRB1, PPFIA2, F2RL2, BDKRB2, HCAR2, CHRM3, MCHR1, RLN2, MLNR, OPN1SW, HEBP1, OXT, RIMS1, TAAR2, RXFP4, AANAT, P2RY6, SUCNR1, LPAR2, CYSLTR2, SYN2, CHRM4, ADRB2, PTGIR, XCR1, CCL27, PTGDR2, MC5R, C3AR1, LPAR5, DDC, LPAR3, LPAR1, SYN1, ADORA2A, CCR6, ARC, HCAR1, AVPR1B, GPR143, S1PR5, HRH1, TACR1, OPRL1, TAAR9, PIK3CA, GPR31, SST, FPR1, CXCL11, CCK, MAPKAPK2, MCHR2, EDN3, CXCL3, HTR1F, MAPK3, GHRL, XCL1, TSHB, CXCR1, ADRB3, OXER1, ADORA2B, BDKRB1, CCR7, CHRM2, GPR37L1, PLCD4, NPBWR1, PDPK1, TRHR, GPHB5, TAAR5, MAPK14, HTR2A, AVP, GHSR, HTR2C, AVPR1A, OPRM1, CPLX1, CXCL8, NPBWR2, MAOA, FPR2, CORT, LHB, OXTR, OPRK1, FPR3, LPAR6, NMB, MTNR1B, HRH2, BRAF, PPP3CA, CAMK2B, GPER1, NOS1, AGTR2, NTS, GPR4, ATF1, PYY, S1PR2, UTS2R, HCRTR1, NPFFR1, EDN1, F2R, TAAR8, UTS2, XCL2, OPN3, CCR2, TAAR6, OPN5, CCR5, HCAR3, LHCGR, NPS, NMUR1, CXCR4, GPM6B, TPH1, CHRM5, P2RY14, DRD4, UTS2B, CXCR6, GPR65, CRH, CCR8, HRH4, STX1A, TAAR1, CCKBR, FSHB, PROKR1, SRF, CGA, P2RY10, NPY5R, HTR7, PPFIA3, MC4R, CYSLTR1, LTB4R2, INSL5, SLC18A2, P2RY4, NPSR1, PPBP, GPR18, CCR3, NMBR, MAP2K3, PTGER2, PTGER4, EDN2, GPR55, CXCL5, P2RY13, ELK4, MAOB, HTR1E, DRD2, CCL1, BRS3, CCKAR, GPR37, RXFP2, EGR1, CXCL12, GPHA2, PROK1, ADRA1D, PF4, CCL20, RXFP3, PNOC, NR3C1, RAP1A, S1PR3, GALR3, ALDH2, GRIN2A, CXCL6, SNCA, CCL21, NPB, CNR2, FFAR1, KISS1R, APP, EDNRA, CCL5, S1PR4, NPW, NPFF, HTR1D, GNAS, GATA4, TRPV1, CNR1, HTR4, GRPR, CXCL16, TACR3, MLN, C3, PMCH, CCL28, LTB4R, HRAS, VAMP2, ACKR3, HTR2B, PDYN, PROK2, TSHR, ADRA2C, P2RY11, C5, AGT, SSTR4, GNRHR, CXCL10, SSTR2, RASGRP1, POMC, RRH, PENK, UNC13B, QRFPR, GALR2, GPR183, ITPR1, NPY2R, TSPOAP1, NMUR2, TAC3, HTR5A, MAP2K1, PROKR2, PTGFR, S1PR1, TPH2, HTR3A, FCER1A, SAA1, F2, HRH3, PPY, GNAI2, HTR1A, PTGDR, PTGER3, CCR9, GNRH2, TACR2, KISS1, INSL3, ADRA1A, GPR132, SSTR5, PPFIA4, MC2R, BDNF, RAF1, NPY, RASGRF1, NMU, APLNR, ANXA1, ELK1, FCER1G, DRD5, RGR, F2RL1, CXCR2, CX3CR1, GRIN2D, OXGR1, MAPKAPK3, RXFP1, RPS6KA5, STXBP1, GRP, CXCL9, FOS, DRD1, CCL25, CXCL2, F2RL3, CXCL1, FSHR, XBP1, P2RY1, HTR1B, GNAO1, P2RY2, EDNRB

Column: 41598_2023_31495_MOESM1_ESM.xlsx-Table_S4_Genes_Serotonin-ENSEMBLID
Caption: = 9.50E−06, BOLT-LMM. For additional details see Supplementary Information (Sect. 3.1), and Supplementary Tables **S1**  Supplementary Information 1
Genes (389): MLNR, CXCL2, OPRK1, FOS, NPY2R, C3, CXCR3, POMC, LTB4R, TAAR5, HCAR3, P2RY2, PTAFR, CXCL12, TSPOAP1, PTGER1, OXTR, SLC6A4, GPR132, MAP2K1, GPR17, SYN2, CXCL3, AGTR2, OPRL1, F2, CREB1, LPAR3, NMB, P2RY6, FCER1A, PTGFR, CCR5, TSHR, PPFIA3, MC1R, CCR10, NRAS, HTR3A, S1PR1, GNRH2, CAMK2B, ALDH2, CORT, C5, ADRB3, ITPR1, MC5R, MAP2K2, LPAR6, HRAS, MTNR1A, LHB, GPR4, P2RY1, SYN3, CCL25, NPY1R, KISS1R, SST, GPR37, P2RY4, HTR3B, ATP7A, RXFP2, PLEK, CCR2, ADRA1B, BDKRB2, TAAR8, PTGDR, GPR31, C3AR1, ADRB1, HEBP1, CCR3, LPAR4, RHO, PLCD4, CXCR4, RAB3A, GPR143, TACR1, CHRM3, SYT1, CXCR2, ADRA2C, XCL2, HCRT, F2RL3, GPR65, CXCL10, RAF1, XCR1, FFAR4, CCKBR, HTR1D, CXCL5, RLN3, C5AR1, CHRM2, GRPR, TRHR, OPRM1, CYSLTR1, GPHB5, OXT, DRD5, CCL20, CCKAR, GPR68, UTS2B, HRH3, NLGN1, F2RL1, CRH, GRIN2D, P2RY12, CHRM1, SRF, PRKCB, PROK1, FSHR, FFAR2, GNRH1, ARC, STX1A, NPSR1, PMCH, HTR6, EDN1, QRFP, HCAR2, FPR2, PIK3CA, ADRB2, ATP2B2, PYY, SSTR4, HRH2, NPFFR1, NMS, CCL1, MAPK3, CXCL8, NTS, GALR2, APLN, STXBP1, GNAI1, PROKR1, MC2R, LHCGR, XBP1, P2RY11, PROKR2, MAP3K1, INSL3, GNAI3, CCR1, MAPKAPK3, GNAQ, CCR4, MAP2K3, INSL5, GRIN2A, NMUR2, CCR9, FMR1, SSTR1, CCK, DRD4, DRD1, PDE1B, NMU, GPM6B, CNR1, CCR7, CXCL9, GPHA2, BDNF, SSTR2, XCL1, GHSR, DDC, KNG1, GAL, NMBR, TSHB, PDPK1, PROK2, GABRA1, AGT, CHRM4, NPBWR2, RXFP4, GPBAR1, PPFIA1, S1PR3, ATF1, F2R, ARRB2, PPBP, S1PR2, MLN, RIMS1, ADRA1A, CXCR5, HTR1F, GPR37L1, TPH2, AVPR1A, P2RY10, PDYN, HTR1E, CCL19, LPAR1, S1PR4, GPR39, HCRTR1, RGR, SYN1, LTB4R2, SSTR5, APLNR, UTS2, PTGDR2, AGTR1, CCL27, AANAT, TAC1, PTGER2, EDN2, PNOC, TACR2, CCL28, TACR3, CGA, HTR4, EDNRA, SNAP25, PENK, ADORA2B, CCL13, MCHR2, SYK, DRD3, BTBD9, CXCL1, GALR3, TAAR9, GNAS, PPFIA4, PTGER3, TRPV1, NPB, BRS3, CXCR1, CYSLTR2, NPW, FPR1, KRAS, FPR3, TAC3, PTGIR, TBXA2R, APP, FFAR3, TPH1, GRP, SNCA, P2RY14, RLN2, CXCL16, GPER1, NOS1, PTGER4, LPAR2, PPP3CA, ADRA2A, NTSR1, CXCR6, OPN4, LPAR5, OXER1, ADORA2A, ACKR3, CX3CR1, HTR2C, MTNR1B, GATA4, CCR8, SAA1, PSAP, RAP1A, ELK4, PPFIA2, GALR1, HTR2A, EDN3, CXCL6, KISS1, HRH1, NPY, NPFFR2, HTR2B, P2RY13, HCRTR2, FFAR1, CXCL13, RHOA, RXFP1, OPN3, NPY5R, MAOA, ADRA1D, VAMP2, QRFPR, AVPR1B, AVP, MAP2K6, CRHR1, CX3CL1, MC3R, CNR2, ELK1, PF4, OXGR1, GPR18, CPLX1, EGR1, RASGRF1, GPR183, OPN5, PPY, HCAR1, GNAO1, MAPKAPK2, F2RL2, NTSR2, RXFP3, GNRHR, SLC18A2, HTR1B, CCL21, FCER1G, HTR1A, BDKRB1, TAAR6, SUCNR1, DRD2, GPR55, RRH, EDNRB, UTS2R, MC4R, GHRL, RPS6KA5, CXCL11, HTR5A, NPFF, OPRD1, BRAF, GRM1, P2RX1, NMUR1, UNC13B, HTR7, TAAR2, RASGRP1, NPY4R, HRH4, ANXA1, LILRB1, MCHR1, CHRM5, MAOB, NPS, GNAZ, OPN1SW, ADORA1, S1PR5, FSHB, CCR6, MAPK14, TRH, NR3C1, TAAR1, GNAI2

Column: 41598_2023_31495_MOESM1_ESM.xlsx-Table_S5_Genes_Kynurenine-NAME; 41598_2023_31495_MOESM1_ESM.xlsx-Table_S5_Genes_Kynurenine-ENSEMBLID
Caption: = 9.50E−06, BOLT-LMM. For additional details see Supplementary Information (Sect. 3.1), and Supplementary Tables **S1**  Supplementary Information 1
Genes (130): ACAT1, SLC7A5, ALB, ATP7A, MAPK1, KDM4A, GCDH, CYP2C18, HDAC5, HSD17B10, APEX1, NFE2L2, CA14, CYP1A1, L3MBTL1, UBR5, RUNX1, CYP7B1, PDK1, SLC36A4, TSHR, AOX1, CASP7, AADAT, MMP3, POLI, ABCC2, TPH1, KMT2A, CHRNA7, UBE3A, CYP2J2, NMRK2, GAA, CA5A, CYP19A1, HDAC8, CA12, OGDH, SLCO1B1, RNF25, HDAC11, ALPI, HPGD, KDM4E, HDAC9, MAOB, POLK, KYAT3, NMNAT1, CA2, BLM, CA5B, CYP3A4, NADSYN1, CBFB, CYP1A2, KYAT1, CA9, ALDH1A1, PLAA, MEN1, CYP1B1, ALDH3A2, HDAC10, BAZ2B, GLA, CA6, AOC1, ALPL, NMNAT3, NPSR1, MDM2, ARSA, HAAO, HDAC6, SLCO1B3, ALDH2, HDAC3, MMP9, HIF1A, NAPRT, GPR35, AANAT, DHCR24, NAMPT, CA1, HDAC2, EHMT2, MMP8, KYNU, NR1H4, QPRT, HDAC1, HDAC4, TDO2, CYP2A13, FEN1, CASP6, ECHS1, AHR, WARS1, CYP2F1, CBX1, IDO2, KMO, PRMT1, RGS4, MMP1, SLC3A2, CA7, IDO1, INMT, HADH, CA4, CYP4F12, AFMID, ALDH9A1, CAT, CD28, NMNAT2, CA3, HDAC7, CYP2E1, DDC, ALOX5, ACMSD, MAPT, NMRK1, ALDH1A2

Column: 41598_2023_31495_MOESM1_ESM.xlsx-Table_S13_Serotonin-Gene_stable_ID
Caption: = 9.50E−06, BOLT-LMM. For additional details see Supplementary Information (Sect. 3.1), and Supplementary Tables **S1**  Supplementary Information 1
Genes (392): ADRB2, KNG1, OPN3, RXFP3, GNRH1, NR3C1, S1PR1, F2RL1, RAF1, OXT, CXCR2, HTR2B, GPR143, SYN3, F2RL2, HTR2A, PLCD4, OPN5, TRH, SYN1, CCKBR, CXCL5, GPR68, GHRL, MLN, SNAP25, HTR3A, NPFFR1, NPY5R, GPR39, SUCNR1, KISS1, GPM6B, NPFFR2, LPAR6, CCKAR, NMBR, P2RX1, LILRB1, HCAR2, GPR17, HRAS, GALR1, TAAR8, SYN2, ACKR3, GPR55, AGTR2, ATP7A, GNRHR, PENK, CXCL1, TAC1, ADRB3, RHO, CCL19, CCL27, PTGER3, CYSLTR1, CAMK2B, NPFF, CXCR3, FPR3, TSPOAP1, VAMP2, S1PR5, HTR1D, CHRM5, CCR6, XCR1, PTGER1, OPN1LW, MAP3K1, APP, DRD5, PPY, QRFPR, NPW, FCER1G, FSHB, EGR1, CXCL9, TAC3, NLGN1, OXER1, RRH, PTGIR, GPR37, ARC, CX3CR1, F2RL3, P2RY2, GRIN2D, HTR2C, NOS1, CCR10, XCL1, APLN, F2R, TAAR1, AVPR1A, P2RY6, RLN3, MAPKAPK3, TAAR9, CCL28, GHSR, UTS2R, NMS, CCR4, TSHB, CXCR1, CCR1, CXCL3, GPR31, LPAR2, ADORA2B, GPHB5, PYY, MC1R, HTR1F, NTSR2, MC5R, C3AR1, MCHR1, MC2R, AGT, TSHR, GNAI3, FFAR1, PMCH, SNCA, OXGR1, CCL20, GPR65, GPR183, MCHR2, CRHR1, CXCR4, HTR6, UTS2B, STXBP1, CRH, GNRH2, GRP, LPAR1, STX1A, EDN3, CGA, AGTR1, DDC, AVPR2, MAP2K6, GALR3, POMC, ADRB1, ASMT, PIK3CA, APLNR, BRAF, GNAI2, KISS1R, PTGDR, ADRA2A, PSAP, LHCGR, PPFIA1, UTS2, GNAQ, TACR3, RPS6KA5, S1PR2, MAP2K2, GPBAR1, P2RY1, GAL, NPS, CNR1, ATP2B2, GNAS, EDN1, MAPK3, TACR2, HCRTR1, MC3R, PPP3CA, ALDH2, CXCL10, HRH4, MTNR1B, FFAR4, TPH1, ITPR1, P2RY12, GPR37L1, FCER1A, RXFP1, PNOC, UNC13B, INSL5, RXFP4, RASGRP1, RHOA, HTR1A, GRPR, NPY2R, CHRM3, TBXA2R, NRAS, CPLX1, P2RY11, QRFP, NPY4R, DRD3, NTSR1, GPHA2, RASGRF1, FFAR3, HCRTR2, GPR132, HRH1, GATA4, MAOB, TRPV1, TAAR5, SLC6A4, LPAR4, CXCL6, PPBP, HTR4, PTGDR2, SAA1, SRF, CCL1, S1PR4, SSTR2, P2RY10, DRD1, GNAO1, HTR1B, CORT, BDKRB2, PDE1B, PROKR2, PPFIA4, NMB, S1PR3, CXCL12, ADORA1, AVP, PTGFR, NPY, OXTR, LTB4R2, ADRA1B, CCR3, C5, F2, SYT1, PROKR1, RGR, PPFIA3, PROK1, CXCR6, MLNR, MAPKAPK2, TRHR, CX3CL1, CXCL13, CYSLTR2, C5AR1, GALR2, CXCL16, GABRA1, RLN2, DRD4, ANXA1, PDPK1, AANAT, MAP2K1, NTS, HCAR3, SSTR1, MAP2K3, CCR9, GPER1, OPN4, OPN1SW, NMUR1, PTAFR, CCR7, CCL21, RXFP2, CXCR5, OPRM1, OPRD1, RIMS1, FMR1, DRD2, LPAR3, TPH2, FFAR2, NMUR2, CCR8, INSL3, C3, TAAR6, FOS, P2RY14, HCRT, MAOA, HTR7, OPRK1, HTR5A, ELK1, PTGER2, BDKRB1, CHRM4, P2RY4, ATF1, BRS3, SYK, GPR4, FPR2, GRIN2A, ADRA1D, HCAR1, HRH3, LPAR5, GNAZ, PF4, TACR1, CHRM1, TAAR2, CNR2, CREB1, HRH2, LHB, ELK4, PROK2, MAPK14, CXCL11, EDN2, CCR5, GNAI1, AVPR1B, GPR18, CXCL8, BTBD9, CCR2, PLEK, CCK, HTR3B, RAP1A, XCL2, OPRL1, CCL13, NPY1R, SSTR4, SST, NPSR1, PDYN, CCL25, MC4R, EDNRB, P2RY13, CHRM2, FPR1, ADRA2C, FSHR, LTB4R, MTNR1A, KRAS, CXCL2, ADORA2A, EDNRA, PTGER4, NMU, BDNF, SSTR5, PPFIA2, HEBP1, PRKCB, GRM1, RAB3A, XBP1, ADRA1A, SLC18A2, HTR1E, NPBWR2, NPB, ARRB2

Column: 41598_2023_31495_MOESM1_ESM.xlsx-Table_S13_Serotonin-Gene_name
Caption: = 9.50E−06, BOLT-LMM. For additional details see Supplementary Information (Sect. 3.1), and Supplementary Tables **S1**  Supplementary Information 1
Genes (395): VAMP2, GPR132, NPS, PTGIR, EDN3, GNAO1, MC2R, GNAQ, SSTR4, TAC3, CYSLTR1, NPSR1, EDNRA, OPN3, HTR1E, XCR1, GPR183, CXCL10, PF4, GHRL, TSHB, HTR1A, ADORA2B, CHRM5, GPHA2, FCER1G, GPR143, XCL1, GRIN2A, EDN2, GNRH2, BRAF, NR3C1, HCRT, CXCL1, CXCR4, UTS2R, BDKRB2, PPFIA2, CAMK2B, GPR39, LPAR2, FMR1, DRD3, CCL28, GNRHR, MTNR1B, RXFP4, HTR6, MC5R, CCL21, FPR3, PTGDR2, SLC18A2, F2R, OPRM1, BRS3, CXCL6, TAC1, NMUR1, GRM1, HTR1D, NTSR2, XBP1, NPY4R, LTB4R2, SLC6A4, F2RL3, OXGR1, TBXA2R, CCR1, PTGER1, KISS1, GPM6B, CHRM3, CCL20, SAA1, RGR, GALR3, F2, TAAR8, PTGER3, FCER1A, ADRA1A, TAAR9, S1PR4, INSL3, MTNR1A, CCR10, GRIN2D, HCAR3, HTR3A, HTR4, XCL2, HTR1F, GALR1, SYK, RAF1, MCHR1, TACR1, SSTR2, KRAS, APLNR, ASMT, ELK1, PYY, CXCL13, PPBP, RHOA, ELK4, MAP2K3, GPR17, P2RY11, RASGRP1, SUCNR1, GPR68, FSHB, EGR1, NPFFR2, GPR65, CNR2, CCR7, PIK3CA, FFAR2, P2RY2, HRAS, PROKR1, OXER1, UNC13B, GPBAR1, RRH, PDE1B, LHCGR, HEBP1, NMS, CXCR2, PSAP, INSL5, ATP7A, ARC, SYN1, TRHR, SRF, RPS6KA5, LPAR3, KNG1, NMBR, NPY5R, QRFPR, DDC, RIMS1, GATA4, CXCL9, ADRA2A, OPRD1, LTB4R, PTGFR, NTS, AGT, HCAR1, MC1R, CHRM1, ADORA1, TAAR1, CRH, PPFIA4, HTR2C, RLN3, RASGRF1, HTR1B, HRH3, F2RL2, CCR5, TSHR, CCL27, CCKAR, CXCL12, S1PR2, OXT, SYN3, RAB3A, PPP3CA, GPR31, CCR9, PDPK1, UTS2B, GNAI3, MAP2K6, FFAR1, TACR2, STX1A, S1PR1, AVP, MLN, NTSR1, HTR3B, LILRB1, CCL1, TRPV1, NMU, CHRM2, CX3CL1, PPFIA3, MAPK3, LPAR1, MAP3K1, P2RY1, NPBWR1, P2RY13, SNAP25, PTGER4, MAOB, DRD2, ADORA2A, HRH2, HTR5A, P2RX1, C3AR1, PNOC, PLEK, CCR6, APLN, DRD1, GPR18, TRH, PDYN, PPFIA1, CXCL2, FOS, LPAR5, NLGN1, CCL19, AANAT, POMC, HTR2B, CNR1, DRD5, MLNR, CCL13, OXTR, CORT, FPR1, AGTR2, CCL5, CCR3, CCR2, MAP2K1, CXCR5, NMUR2, GABRA1, TAAR2, S1PR3, P2RY14, SST, CXCR3, AVPR2, F2RL1, SYN2, FFAR3, NMB, P2RY6, CRHR1, PROK2, MAPK14, ADRA1D, OPN4, GPR55, NPY, PROK1, CGA, MAPKAPK2, RHO, RXFP2, TPH1, NPY1R, OPRL1, ADRB2, SNCA, GALR2, HRH4, GNAS, QRFP, PPY, DRD4, GRP, SSTR5, GNRH1, P2RY10, GNAZ, S1PR5, ADRA2C, NPB, NRAS, CXCL8, KISS1R, CXCL16, NOS1, UTS2, GPER1, EDN1, PROKR2, CXCL3, RAP1A, AVPR1B, PENK, CPLX1, BDKRB1, CX3CR1, HCAR2, TSPOAP1, C5, SYT1, OPN1LW, ITPR1, EDNRB, FFAR4, BTBD9, HCRTR2, HTR2A, GRPR, MC4R, CXCR6, ACKR3, PRKCB, HTR7, CCR8, MAP2K2, OPRK1, APP, PTGDR, MCHR2, ATF1, TACR3, ALDH2, NPFFR1, MAOA, LHB, AGTR1, HCRTR1, ATP2B2, OPN5, NPY2R, AVPR1A, GPR37, SSTR1, MC3R, LPAR4, NPBWR2, TPH2, PTAFR, ADRA1B, CXCL5, CREB1, C3, CCK, CCR4, CYSLTR2, RXFP3, PTGER2, MAPKAPK3, NPFF, CXCR1, TAAR5, PLCD4, GNAI2, GNAI1, CCKBR, FSHR, PMCH, C5AR1, GPR4, FPR2, ADRB3, ADRB1, P2RY4, BDNF, OPN1MW, CCL25, P2RY12, GHSR, LPAR6, RLN2, ANXA1, GPHB5, CXCL11, OPN1SW, HRH1, GAL, NPW, TAAR6, ARRB2, RXFP1, GPR37L1, STXBP1, CHRM4

Column: 41598_2023_31495_MOESM1_ESM.xlsx-Table_S14_Kynurenine-Gene; 41598_2023_31495_MOESM1_ESM.xlsx-Table_S14_Kynurenine-Name
Caption: = 9.50E−06, BOLT-LMM. For additional details see Supplementary Information (Sect. 3.1), and Supplementary Tables **S1**  Supplementary Information 1
Genes (131): RGS4, DDC, MMP3, CHRNA7, HDAC10, CYP2A13, RUNX1, L3MBTL1, HIF1A, HDAC2, NR1H4, HDAC1, UBE3A, SLC3A2, ARSA, ALPI, KMO, AHR, CA12, HDAC4, ALDH2, CBX1, KYAT3, HDAC5, OGDH, ALDH1A1, KDM4E, PRMT1, PDK1, CA14, APEX1, QPRT, ALPL, SLC36A4, MMP8, TDO2, CA6, ALOX5, CBFB, EHMT2, CYP19A1, AOX1, GLA, ALDH1A2, ATP7A, NAMPT, RNF25, KMT2A, AADAT, POLI, NMNAT2, CD28, CASP7, HDAC8, CA9, NFE2L2, INMT, SLC7A5, HADH, CYP4F12, MAPT, KYNU, HPGD, CYP1A1, NMNAT1, DHCR24, FEN1, CA2, POLK, KDM4A, IDO2, HDAC3, CYP2C18, CYP2F1, UBR5, WARS1, AOC1, BAZ2B, IDO1, MMP9, CA5A, ACAT1, BLM, ABCC2, AFMID, MAOB, KYAT1, ACMSD, HSD17B10, CA7, CA1, SLCO1B3, ALDH9A1, NMRK1, ASMT, CYP2J2, NPSR1, CAT, MDM2, SLCO1B1, TPH1, CYP7B1, HDAC6, NAPRT, NMNAT3, ECHS1, MAPK1, CYP1B1, GCDH, HAAO, HDAC9, ALB, CASP6, CA4, GPR35, AANAT, CYP3A4, CA5B, CYP2E1, CA3, HDAC11, PLAA, MMP1, CYP1A2, MEN1, HDAC7, ALDH3A2, TSHR, NADSYN1, GAA, NMRK2
